Gene lists read by software from the paper's tables and supplementary files (Rummagene). Names were converted to human gene symbols, whatever the organism studied; row order is not kept.

Genes (7): FTL, P3H2, REDIC1, STAT1, SYTL2, TNC, VIM
Column: media-1.xlsx-Sheet1-Unnamed_33

Genes (203): ABCA1, ABCC3, ABCC5, ABCG1, ACADVL, ADAMTSL1, AGPAT4, AMPD3, ANK2, ANKUB1, ANXA2, AQP9, ARHGAP10, ARL4C, ASAP1, ASPH, ATP13A3, ATP6V1C1, ATP6V1H, ATXN1, BACH1, BASP1, BCAT1, BCL2L1, CABLES1, CBLB, CCDC93, CD163, CD226, CD44, CDCP1, CDH23, CDK14, CERT1, CFLAR, CLIP4, COQ2, CORO1C, CPM, CPQ, CSGALNACT2, CTNNB1, CTSB, CTSC, CTSH, CTSL, CTSS, CXADR, CYP27A1, DAB2, DAPK1, DDHD1, DDX60L, DICER1, DMXL2, DOCK7, DTNB, EEPD1, EML4, ENOSF1, EPAS1, EPB41L3, FARP1, FGD6, FGFR1OP2, FIG4, FKBP15, FMNL2, FNDC3A, FNDC3B, FNIP2, FPR3, FTH1, FTL, GALC, GK, GPD2, GPNMB, GPR137B, GPR65, GSAP, HERC4, HIF1A, HIVEP1, HNMT, HPS3, HS3ST1, HS3ST2, IGF2R, IQGAP1, IQSEC1, ITGAX, ITGB8, IVNS1ABP, KCNMA1, KIF13A, KYNU, LGALS3, LGMN, LIMK2, LITAF, LRP1, MACC1, MAFB, MCC, MCTP1, MCU, ME1, ME2, MGAT5, MGLL, MICU1, MITF, MOB3B, MPP1, MS4A4A, MSR1, MXD1, MYO5A, MYO9B, N4BP1, NABP1, NBPF19, NCEH1, NCKAP5, NPC1, NPL, NR1H3, NRP1, NRP2, OLFML2B, PCED1B, PCNX1, PCSK5, PDE4B, PDE4DIP, PDE8A, PHC2, PIK3AP1, PLA2G7, PLAUR, PLD1, PLEKHM2, PLIN2, PLXNC1, PPARG, PSAP, PTPN12, PYGL, QTMAN, RAB10, RALA, RALGAPA2, RASSF4, RBMS1, REV3L, RNF13, RNF149, RUBCNL, SAMD4A, SCARB2, SDC2, SDCCAG8, SERINC5, SETDB2, SH3PXD2B, SIPA1L1, SIRPA, SLC11A1, SLC11A2, SLC16A10, SLC23A2, SLC25A24, SLC38A6, SLC7A8, SNX24, SOD2, SQSTM1, SSH1, ST18, ST3GAL1, STAU2, STEAP1B, SUSD1, TANK, TDP2, TEC, TGFBI, TMEM135, TMEM163, TMEM87B, TNFAIP2, TNIK, TNS3, TPRG1, TRAF3, UGCG, UTRN, VPS8, WIPI1, ZFYVE16, ZNF438, ZNF710
Column: media-1.xlsx-Sheet1-Unnamed_41

Genes (341): A2M, ABCC4, ADAMTSL2, ADGRB3, AFF3, AFF4, AKAP13, ANKRD11, ANKRD44, ANKS1A, AOAH, APAF1, APBB1IP, ARHGAP24, ARHGAP26, ATF6, ATF7IP2, ATP1B3, AUTS2, B3GNT5, B4GALT1, BHLHE41, BTG1, BTG2, CACNA1A, CADM2, CALD1, CALM1, CAPZB, CCL3, CCL3L1, CCL4, CCL4L2, CCND3, CCNH, CCNL1, CD55, CD69, CD74, CD83, CD99, CEBPD, CELF2, CH25H, CHD1, CHD7, CHKA, CHSY1, CNTNAP2, CNTRL, CPEB3, CSF1R, CSF2RA, CSGALNACT1, CSMD1, CTNNA2, CTNNA3, CTTNBP2, DAGLB, DDIT4, DDX3X, DDX3Y, DLG2, DNAJB6, DSCAM, DUSP1, EGR1, EGR2, EGR3, EIF1, EIF5, ELF1, ELMO1, ENPP1, EPB41L2, EPS8, ETS2, F13A1, FAM117B, FAM149A, FCHSD2, FGD4, FKBP5, FLI1, FMNL3, FOS, FOSB, FOXN3, FOXO1, FOXO3, FOXP1, GAB1, GALNT2, GAREM1, GLDN, GNAS, GNG2, GNG7, GPM6B, GPR183, GRID2, GRIK2, GSTM2, H3-3A, H3-3B, HCLS1, HDAC4, HDAC9, HERPUD1, HIVEP3, HLA-DQA1, HLA-DQB1, HLA-DRA, HLA-DRB1, HMGB1, HS3ST4, HSP90AA1, HSP90AB1, HSPH1, ID2, IDI1, IER2, IFNGR2, IFRD1, IGSF21, IKZF1, IL13RA1, IL17RA, IL1RAP, IL6ST, INPP5D, INSR, IPCEF1, IRAK3, IRS2, ITM2B, ITSN1, JAZF1, JDP2, JUN, JUNB, JUND, KCNAB1, KCNIP1, KCNIP4, KCNQ3, KDM4B, KIF21B, KLF2, KLF4, KLF6, KLF7, KLF9, LAMA2, LDLRAD4, LONRF1, LPCAT2, LRRC4C, LRRK1, LSAMP, LYVE1, MAML3, MAN1A1, MAN2A1, MAP1B, MAP2K1, MAPK10, MAT2A, MBNL2, MCF2L, MCL1, MED12L, MED13L, MEF2A, MEF2C, MIS18BP1, MORF4L1, MPRIP, MRC1, MS4A6A, MSI2, MT-ND1, MYO16, NALF1, NCAM2, NCK2, NEDD9, NET1, NFIA, NFKBIA, NFKBID, NFKBIZ, NHSL1, NLGN1, NLRP1, NR4A1, NR4A2, NR4A3, NRG3, NRXN1, NRXN3, OGFRL1, OLR1, OTUD1, OTULINL, P2RY12, PABPC1, PABPC4, PADI2, PALD1, PAPOLG, PCDH9, PDCD4, PDE3B, PDGFB, PDK4, PELI1, PELI2, PER1, PICALM, PIEZO1, PIP5K1B, PLA2G4A, PLAGL1, PLCB1, PLCL1, PLEKHH1, PLP1, PLXDC2, PLXNA2, PNRC1, PPP1R15A, PRKCE, PRKCH, PSME4, PSTPIP2, PTGS2, PTMA, PTPRD, PTPRG, RAB31, RAC1, RANBP2, RANBP9, RASA3, RASGEF1C, RASSF2, RBFOX1, RBM39, REL, RERE, RGCC, RGS1, RGS2, RHBDF2, RHOB, ROCK1, RORA, RPS6KA3, SARAF, SDK1, SEC14L1, SERPINB9, SERPINE1, SESN1, SETBP1, SFMBT2, SFPQ, SGK1, SH3GL2, SH3TC1, SLC15A2, SLC1A3, SLC2A3, SLC44A2, SLC9A9, SMAD3, SMAP2, SORL1, SORT1, SPARCL1, SPNS2, SPP1, SPTBN1, SPTLC2, SRGAP1, SRGAP2, SRGAP2B, SRGAP2C, SRGAP3, SRGN, SSH2, ST6GAL1, ST6GALNAC3, STAMBPL1, STK17B, STK4, SUSD6, SYAP1, SYT1, SYTL3, TAL1, TAMALIN, TBC1D12, TBXAS1, TENM4, TEX14, TF, TIPARP, TIPE3, TLN2, TMEM156, TMOD1, TOP1, TRA2B, TRIM2, TRIM22, TSC22D2, TSC22D3, TTC7A, TUBA1A, TUT7, UBC, UBE2D3, USP53, UST, VASH1, VSIR, WASF2, WDR91, YBX3, YPEL5, YWHAZ, ZBTB16, ZDHHC14, ZFAND5, ZFHX3, ZFP36, ZFP36L2, ZIC1, ZNF331
Column: media-1.xlsx-Sheet1-Unnamed_45

Genes (192): ABCA1, ABCC3, ABCC5, ACADVL, AGPAT4, AHI1, AMPD3, ANK2, ANKUB1, ANXA2, ANXA4, AQP9, ARHGAP10, ARHGEF11, ARL4C, ARMC9, ARPC5, ATP13A3, ATP6V1A, ATP6V1H, ATXN1, B4GALT5, BANP, BCL2L1, BMPR1A, CCDC93, CD226, CD44, CDCP1, CDH23, CDK14, CERT1, CFLAR, CRTC3, CSGALNACT2, CTNNB1, CTSD, CTSH, CTSL, CTSS, CTSZ, CXADR, CYP27A1, DAB2, DAPK1, DDHD1, DHRSX, DMXL2, DRAM1, EMILIN2, ENOSF1, EPAS1, EPB41L3, FAM107B, FAM20A, FARP1, FCHO2, FKBP15, FNDC3B, FNIP2, FPR3, FTH1, FTL, GGA1, GGA2, GK, GNA12, GPD2, GPNMB, GPR137B, GSAP, GSDME, GSTO1, HIVEP1, HS3ST1, HS3ST2, IGF2R, IQSEC1, ITGAX, ITGB8, KIF13A, KYNU, LAMP1, LCP1, LGALS3, LITAF, LPXN, LYPLAL1, MACC1, MAP3K4, MB21D2, MCTP1, MCU, ME1, MGAT1, MGLL, MICU1, MOB3B, MPP1, MS4A7, MSR1, MXD1, MYO9B, N4BP1, NABP1, NAV2, NBPF19, NCEH1, NCF2, NPC1, NPL, NR1H3, NR3C1, NRP1, NRP2, NSMAF, PCSK5, PDE4D, PDE4DIP, PDXDC1, PHACTR1, PIK3AP1, PILRA, PKM, PLA2G7, PLAU, PLAUR, PLD1, PLD3, PLEKHM2, PLIN2, PLXNC1, PSAP, PTPN9, RALA, RBMS1, RDX, REV3L, RNF13, SAMD4A, SCARB1, SCARB2, SDC2, SERINC5, SETDB2, SH3PXD2B, SIPA1L1, SIRPA, SLC11A2, SLC16A10, SLC23A2, SLC25A24, SLC38A6, SLC6A6, SLC7A11, SNX2, SNX24, SOD2, SPIN1, SQSTM1, SSH1, ST3GAL1, ST3GAL6, STAU2, STEAP1B, STX12, SUSD1, TBC1D2, TDP2, TGFBI, TLR1, TMEM135, TMEM163, TNFAIP2, TNFAIP8, TNIK, TPRG1, TRAF3, TRPM7, TULP4, TXNRD1, TYMP, UGCG, VPS8, WTAP, ZC3H12C, ZFYVE16, ZFYVE26, ZNF267, ZNF438, ZNF516, ZNF710
Column: media-1.xlsx-Sheet1-Unnamed_49

Genes (239): ABCC4, ACSL1, ACTB, ADAM28, ANKRD44, ANKS1A, AOAH, ARHGAP15, ARHGAP24, ARHGAP26, ARHGEF6, ARRDC3, ATF6, ATP1B3, B3GNT5, B4GALT1, BCL6, BICD1, BTG1, BTG2, C3, CAPZB, CCL3, CCL4, CCL4L2, CCND3, CCNH, CD163, CD69, CD74, CD83, CD86, CEBPD, CELF2, CHD7, CHKA, CLU, CNTRL, COTL1, CPEB3, CPED1, CSF1R, CSF2RA, CSF3R, CSGALNACT1, DDX3X, DENND3, DENND4A, DEPTOR, DSCAM, DUSP1, EGR1, ELL2, ELMO1, ENOX2, ENTPD1, EPB41L2, EPS8, ETS2, EVL, FAM110B, FAM13A, FAM149A, FAR2, FCHSD2, FGD4, FKBP5, FMNL3, FOS, FOXN3, FOXP1, GAB1, GALNT2, GAREM1, GLDN, GNA13, GPR183, GPR34, GRID2, GSN, H3-3B, HCLS1, HDAC4, HDAC9, HERPUD1, HIVEP3, HLA-DQB1, HMGB1, HS3ST4, HSP90AA1, HTRA1, ID2, IER2, IFNGR2, IFRD1, IKZF1, IL13RA1, IL17RA, IL1RAP, IL6ST, INPP5D, IPCEF1, IRS2, JAZF1, JDP2, JUN, JUNB, KCNIP1, KCNQ3, KHDRBS3, KLF6, LDLRAD4, LPCAT2, LPL, LRP1B, LRRK2, MACROD2, MAML3, MAN1A1, MAN2A1, MAP2K1, MCL1, MED13L, MEF2A, MEF2C, MIS18BP1, MSI2, MT-CO2, MT-CO3, MTSS1, MTUS1, MYO1E, NAALADL2, NAV3, NCK2, NEDD9, NFATC2, NFIA, NFKBIZ, NHSL1, NPAS3, NR4A2, NR4A3, OGFRL1, OLR1, OXR1, P2RY12, PABPC1, PADI2, PALD1, PCDH9, PDE3B, PDK4, PELI1, PIK3R1, PLA2G4A, PLXDC2, PREX1, PRKCE, PSMA1, PTPRJ, QKI, RAC1, RANBP2, RANBP9, RASA3, RCSD1, REL, RGCC, RGS1, RHBDF2, RIN2, RNASET2, RPS6KA2, RPS6KA3, RTTN, RUNX2, SDK1, SENP7, SERPINB9, SERPINE1, SESN1, SFMBT2, SGK1, SKI, SLC1A3, SLC25A37, SLC2A3, SLC2A5, SLC9A9, SMAP2, SORL1, SORT1, SPATA6, SPECC1, SPIDR, SPP1, SPTLC2, SRGAP1, SRGAP2, SRGAP2B, SRGAP2C, SRGN, SSBP2, SSH2, ST6GAL1, ST6GALNAC3, SUSD6, SYNDIG1, SYTL3, TBC1D1, TBC1D12, TBC1D16, TBXAS1, TCF12, TEX14, TGFBR2, TLN2, TLR2, TMEM156, TPK1, TPT1, TRA2B, TUT7, UBC, USP53, UST, VSIG4, WASF2, WDFY2, XYLT1, YAF2, ZBTB16, ZDHHC14, ZFHX3, ZFP36, ZFP36L1, ZFP36L2, ZNF331
Column: media-1.xlsx-Sheet1-Unnamed_53

Genes (440): AAK1, ABCA1, ABHD2, ABL2, ABLIM3, ACTB, ACTG1, ACTN2, ADAM12, ADAM19, ADAM23, ADAM9, ADAMTSL1, ADK, AFF1, AGPAT5, AKAP6, ALDH3A2, ALK, AMPD3, ANGPT2, ANO10, ANO4, ANXA2, AP1S2, APBA1, ARHGAP24, ARHGAP32, ARHGAP5, ARHGEF12, ARHGEF3, ARID5B, ASAP1, ASCC3, ATP13A3, ATP1A1, ATP2B4, ATP8A2, AVL9, B2M, B4GALT5, BAALC, BACE2, BACH1, BAZ1A, BCL6, BICD1, BMPR1A, BNIP3L, BRD4, BRINP2, C1orf198, CADPS, CAMK2D, CANX, CAPN2, CAPS2, CARS1, CAST, CCDC122, CCDC92, CCNL2, CCPG1, CD44, CD47, CD63, CDH11, CDH13, CDH2, CDK13, CELF1, CEP85L, CERT1, CFLAR, CHD1, CIT, CLCN3, CLIP1, CLIP4, CLSTN2, CLU, CNOT2, CNR1, CNTLN, CNTNAP4, COG5, CORO2B, CPEB1, CSGALNACT2, CSMD2, CSNK1A1, CSNK2A1, CTNNA1, CTTN, CTTNBP2NL, CUL4A, CXADR, DCBLD2, DDX5, DEK, DGKG, DGKI, DICER1, DLGAP1, DMD, DMGDH, DNAJC13, DOCK7, DPY19L1, DPYD, DST, DTNA, ECHDC1, EEA1, EEF1A1, EFCAB11, EHBP1, EIF2AK4, EIF2S3, ELL2, ELOVL6, ENAH, EPRS1, EPS8, ERBIN, ERC2, ETV6, EVI5, EXT1, FAM168A, FAM193B, FBXW7, FERMT2, FIGN, FMNL2, FNIP2, FOCAD, FOXJ3, FOXO1, FREM2, FRMD5, FSD1L, FSTL5, FTH1, FTL, FUT9, GALNT15, GALNT2, GALNT7, GAP43, GBE1, GFAP, GFPT1, GK5, GLIS3, GLS, GOLGA4, GOLIM4, GPC5, GPD2, GPR155, GPR158, GSAP, HABP4, HDAC9, HERC4, HLCS, HS2ST1, HSP90B1, HSPA5, HSPA9, IARS1, ID4, IFI16, IFIT2, IGF1R, IGF2R, INPP5F, INTS6, ITGB1, ITGB8, ITPKB, ITPRID2, JAK2, JAKMIP2, KATNAL1, KATNBL1, KCND3, KCNK10, KCNS3, KHDRBS3, KIAA0319L, KIAA0586, KLF7, LARGE1, LARS1, LDLRAD3, LHFPL3, LHFPL6, LIMS1, LPP, LRIG1, LRRFIP2, LRRTM4, LSAMP, LTBP1, LURAP1L, LYPLAL1, LYST, MAML2, MAP1B, MAP2K5, MAP3K4, MAP4, MAST2, MATN2, MBD2, MCUB, MDM2, ME1, ME3, MEF2A, MEIS2, MET, MFHAS1, MID1, MLLT3, MRTFA, MTHFD1L, N4BP1, NAMPT, NAP1L1, NAV2, NCKAP1, NEDD4, NEDD4L, NRCAM, NRP2, NTM, NTNG1, NUMB, OSBP2, OSMR, PARP14, PBRM1, PBX3, PCNX2, PCNX4, PCSK6, PDE4B, PDE4D, PDE4DIP, PDGFC, PDXDC1, PFKFB3, PGAP1, PHC2, PIR, PLA2G4C, PLEKHH2, PLS3, PMP2, PMP22, PNISR, PNPLA8, PPFIBP2, PPP1CB, PPP2R3A, PPP3CB, PPP3CC, PRELID2, PRIMA1, PRKD1, PRMT2, PRMT3, PROS1, PRRC2B, PRRX1, PRUNE2, PSAP, PSAT1, PTAR1, PTEN, PTPN12, PTPN13, PTPRE, PTPRM, PTPRS, PUM3, RAB7A, RALA, RASA2, RASAL2, RASSF8, RB1, RBMS1, RCAN1, RCAN2, RETREG1, REV3L, RGS17, RHOA, RHOBTB1, RHOBTB3, RMDN1, RNF169, RNF19A, RNF213, RNF217, ROBO1, ROCK2, RPS2, RPS6KA3, RPS8, RRAS2, RSU1, RUNX1, RUNX2, SACS, SAMD4A, SAT1, SATB2, SCMH1, SCN9A, SEC31A, SEL1L, SEMA3C, SEMA3E, SEMA5A, SERINC5, SERTAD2, SESN3, SH3BP5, SH3PXD2B, SH3RF1, SLC22A23, SLC23A2, SLC2A13, SLC35D2, SLC38A1, SLC3A2, SLC6A15, SLC6A6, SLC7A11, SLC9D1, SLCO3A1, SLIT2, SMC5, SMYD3, SNCA, SND1, SORBS1, SP3, SPATS2L, SPIRE1, SPOCD1, SPRED1, SPTBN1, SQSTM1, SRGAP1, SRRM2, SSBP2, ST7, STAG1, STAMBP, STARD13, STARD9, STAT1, STAT3, STK3, STRN3, STX8, SUGP2, SUPT3H, SVEP1, SYNDIG1, SYNE1, SYNM, SYT1, SYTL2, TAB2, TAF1D, TAF3, TANC1, TANK, TBCA, TCEA1, TCF25, TCP11L2, TLK1, TMBIM6, TMEM117, TMOD2, TMTC2, TMTC4, TNC, TNIK, TNRC6A, TOX, TPST1, TPT1, TRAK2, TRIO, TRIQK, TRPS1, TSPAN5, TXNRD1, UBE2E1, UBE2G2, UCHL1, UHRF2, UMAD1, USP32, VGLL4, VIM, VMP1, VPS8, VTI1A, WARS1, WDFY2, WWP1, WWTR1, XPO1, XPOT, XRCC5, ZBTB20, ZBTB38, ZBTB7C, ZC2HC1A, ZDHHC2, ZFAND3, ZFAND6, ZFYVE28, ZMIZ1, ZMYM5, ZNF365, ZNF462, ZNF608, ZNF654, ZNF800
Column: media-1.xlsx-Sheet1-Unnamed_57

Genes (667): AASS, ABCA2, ABCA6, ABCA8, ABCB1, ABCG1, ABHD17B, ABTB2, ACER3, ACSL1, ACSL3, ACTB, ADAM22, ADARB2, ADD1, ADGRL3, ADIPOR2, ADSS2, AFDN, AFF3, AGMO, AGO2, AGPAT4, AGTPBP1, AK5, AMBRA1, AMER2, ANAPC5, ANK3, ANKIB1, ANKRD44, ANKS1A, ANLN, AOAH, APBA2, APLP1, ARAP2, ARFGEF3, ARHGAP1, ARHGAP22, ARHGAP23, ARHGAP26, ARHGEF7, ARL15, ASPA, ASTN2, ATG13, ATG4C, ATOSA, ATP10A, ATP10B, ATP11A, ATP1B1, ATP8A1, ATP9A, AUTS2, AVEN, B2M, B3GAT1, BACE1, BAZ2B, BBS2, BCAS3, BCL2, BIN1, BNC2, BORCS5, BRMS1L, BTBD8, C21orf91, CADM1, CADM2, CALM1, CALM2, CALN1, CARNS1, CASD1, CBFB, CCDC88A, CCNL1, CCP110, CD22, CD46, CDC42BPA, CDC42SE2, CDH20, CDH8, CDK18, CDK19, CDK6, CDKL5, CECR2, CELF2, CEP97, CERCAM, CHD7, CHKA, CHRM5, CHST11, CHST3, CLASP2, CLDND1, CLMN, CNDP1, CNKSR3, CNNM2, CNP, CNTN1, CNTN2, CNTNAP2, COBLL1, COL4A5, COL9A2, COLGALT2, CORO1C, CPEB3, CPEB4, CPM, CPOX, CRB1, CREB5, CRIM1, CRYAB, CRYBG3, CSGALNACT1, CSMD1, CSMD3, CSRNP3, CSRP1, CTBP2, CTNNA2, CTNNA3, CTNND2, CYLD, CYP7B1, CYRIB, CYTH1, DAAM2, DCC, DDX24, DENND2A, DENND5A, DEPTOR, DIP2B, DIPK2A, DIS3L2, DISC1, DIXDC1, DLG2, DNAJC6, DNER, DNM2, DOCK3, DOCK4, DOCK5, DOCK9, DPF3, DPP10, DPP6, DPYSL2, DPYSL5, DSCAM, DSCAML1, DTNB, DUSP1, DUSP16, DYNC1I1, DYNC1I2, EFHD1, EGFR, EGR1, ELAPOR2, ELMO1, ELOVL7, EML1, ENOX2, ENPP2, ENPP6, EPB41L3, EPN2, ERBB3, ERMN, ESRRG, EVA1C, FA2H, FAM107B, FAM124A, FAM13B, FAM13C, FAM171A1, FAXDC2, FBXO21, FBXO7, FCHSD2, FDFT1, FEZ1, FGD4, FGF12, FGF14, FGFR2, FKBP5, FLT1, FMNL3, FNBP1, FOS, FOXN2, FOXN3, FOXO3, FOXP1, FRMD4A, FRMD4B, FRY, FRYL, FTCDNL1, GALNT18, GAREM1, GATAD1, GATAD2B, GCLC, GLCCI1, GLCE, GLUD1, GLUL, GNAI1, GNAO1, GPHN, GPM6B, GPR137C, GPR37, GPRC5B, GPSM2, GRAMD2B, GRIA2, GRIA4, GRID1, GRID2, GRIK2, GRM3, GRM7, GTF2I, H2AC6, HACD2, HAPLN2, HBP1, HBS1L, HECW2, HEPACAM, HHIP, HIP1, HIP1R, HIPK2, HSD17B4, HTRA1, IER2, IGSF11, IKZF2, IL1RAPL1, INPP1, INSR, INSYN2B, IQCJ-SCHIP1, ITM2B, ITPR2, IVNS1ABP, JAKMIP3, JAM3, JARID2, JUN, JUNB, JUND, KANK1, KAT6B, KAZN, KCNAB1, KCND2, KCNH8, KCNIP4, KCNMA1, KCNQ3, KCTD8, KDM6A, KIAA0930, KIAA1755, KIAA1958, KIF13B, KIF1B, KIF5C, KIF6, KIRREL3, KLF13, KLF6, KLF9, KLHL24, KLHL3, KLHL32, KLHL4, LAMA2, LAMP2, LANCL1, LDB3, LDLRAD4, LEF1, LGR5, LIFR, LIMCH1, LIPA, LMBRD1, LMTK1, LPGAT1, LRMDA, LRP2, LRP6, LRRC1, LRRC4C, LRRC63, LSS, MACROD2, MAG, MAGI1, MAL, MAN2A1, MAPT, MBOAT2, MBP, MCL1, MDGA2, MECOM, MEF2C, MEGF10, MEIS1, MINDY3, MIPEP, MLH3, MOB3B, MOBP, MOG, MRTFB, MSI2, MT-ATP6, MT-CO1, MT-CO2, MT-CO3, MT-CYB, MT-ND1, MT-ND2, MT-ND3, MT-ND4, MT-ND4L, MT-ND5, MTMR10, MTMR7, MTSS1, MTURN, MTUS1, MVB12B, MXI1, MYO10, MYO1D, MYO6, MYRF, MYRIP, NALCN, NALF1, NAP1L4, NAPEPLD, NASP, NAV1, NAV3, NBEA, NCAM2, NCKAP5, NCOA7, NCOR2, NDE1, NDRG1, NEBL, NECAB1, NEK3, NEO1, NFASC, NFIA, NFIX, NFKBIZ, NHSL1, NINJ2, NIPAL3, NKAIN2, NKX6-2, NLK, NRBP2, NRG3, NRXN1, NRXN3, NT5DC1, NTRK2, NUAK1, NUBPL, NUCKS1, OGFRL1, OLIG1, OMG, OPALIN, OPCML, OPHN1, OSBPL1A, OSTF1, OTUD7A, OXR1, P2RX7, PADI2, PALM2AKAP2, PALS1, PBX1, PCDH15, PCDH9, PDE10A, PDE1A, PDE1C, PDE3B, PDE8A, PDK4, PDZD2, PELI1, PEX5L, PHACTR3, PHF3, PHLDB1, PHLPP1, PHTF2, PHYHIPL, PICALM, PIEZO2, PIK3C2B, PIK3CB, PIK3R1, PIP4K2A, PIP5K1B, PKP4, PLAAT3, PLCB4, PLCL1, PLCL2, PLD5, PLEKHG3, PLEKHH1, PLLP, PLP1, PLPPR1, PLXDC2, PMP22, PNPT1, POLR2F, PPM1B, PPM1H, PPP1R16B, PPP1R21, PRDM2, PREX1, PREX2, PRKACB, PRKAG2, PRKCA, PRKCB, PRKCH, PRKCQ, PRR18, PRR5L, PRTFDC1, PSEN1, PTBP2, PTGDS, PTK2, PTMA, PTPN11, PTPRD, PTPRG, PTPRJ, PTPRZ1, PXK, QDPR, QKI, RAB30, RANBP17, RAPGEF5, RASGRF2, RASSF2, RASSF4, RBFOX1, RBPJ, RCBTB1, REPS2, RFTN2, RGCC, RGS7, RHOB, RHOU, RIN2, RNF13, RNF144A, RNF220, ROBO2, RORA, RPGR, RPS6KA5, RTKN, RTTN, RUFY2, RYR2, SAMD12, SAMD4B, SASH1, SCARB2, SCD, SCD5, SCLT1, SDK1, SEC14L5, SECISBP2L, SELENOP, SEMA3B, SEMA4D, SEMA6A, SEMA6D, SERPINI1, SESN1, SF1, SFMBT2, SGCD, SGK1, SGK3, SGMS1, SH3GL3, SH3TC2, SHROOM4, SHTN1, SIK2, SIK3, SIRT2, SLAIN1, SLC12A2, SLC13A3, SLC1A2, SLC1A3, SLC25A27, SLC25A36, SLC25A48, SLC31A2, SLC38A2, SLC38A9, SLC39A10, SLC39A11, SLC44A1, SLC4A8, SLC5A11, SLC6A1, SLC8A1, SLC9A9, SLCO1A2, SLF2, SMAP2, SMOC1, SNX1, SNX30, SORBS2, SORCS2, SORL1, SORT1, SPARCL1, SPATA6, SPOCK1, SPOCK3, SPP1, SPTLC2, SRCIN1, SREBF2, SRGAP2, SRGAP3, SSBP3, ST18, ST3GAL5, ST6GALNAC3, STAT2, STK39, STMN4, STOX2, STRN, STXBP3, STXBP6, SUN2, SYNJ2, SYT11, TACC1, TARBP1, TBC1D12, TBC1D32, TECPR2, TERF2IP, TESK2, TF, TFDP2, TFEB, TIPARP, TMC7, TMCC3, TMEM108, TMEM123, TMEM132C, TMEM144, TMEM165, TMEM235, TMEM59, TMEM63A, TMEM98, TNR, TNS1, TOB2, TOGARAM1, TP53TG5, TPD52, TRA2B, TRAPPC10, TRIM2, TSC22D3, TTC7A, TTLL11, TTLL5, TTLL7, TTYH2, TUBA1A, UBE4B, UBL3, UGT8, UNC5C, UNC79, USP31, USP54, UTRN, UTY, UVRAG, VAPA, VCL, VPS35L, WDPCP, WDR20, WHRN, WWOX, YPEL2, ZBTB16, ZC3H13, ZC3H6, ZCCHC24, ZDHHC11B, ZDHHC14, ZDHHC20, ZDHHC9, ZEB2, ZFAND5, ZHX2, ZHX3, ZKSCAN1, ZNF189, ZNF451, ZNF483, ZNF609, ZNF652, ZNF704, ZSWIM6
Column: media-1.xlsx-Sheet1-Unnamed_61

Genes (338): ABCA1, ABCC1, ABCE1, ACADVL, ACTR10, ACVR1, ADAM12, ADAM17, ADAMTS14, ADAMTSL1, AFG2A, ALDH3A2, ANKUB1, ANXA2, ARL4C, ARPC2, ASCC3, ATP1B3, ATP2B1, ATP6V1B2, B4GALT5, BACE2, BAZ1A, BHLHE41, BLTP2, BMPER, BRD9, BTAF1, BTBD10, C1S, CADPS, CAMK2N1, CAPRIN1, CCDC18, CCNI, CCT3, CCT4, CCT6A, CD44, CD47, CDC37, CDK11A, CDK5RAP3, CDKL1, CEBPZ, CERS5, CFAP97, CHI3L1, CLIP4, CLTC, CNPY2, CNR1, COX10, CROT, CTTN, CXADR, DAP3, DCBLD2, DCTN2, DDB2, DDR2, DDX10, DDX46, DDX5, DEAF1, DHX29, DMGDH, DNAJB6, DNAJC2, ECI2, EDA2R, EEF1D, EFTUD2, EHBP1, EIF2S2, EIF2S3, EIF3A, EIF3B, EIF4B, EIF4E, EIF5B, ELOVL5, EPRS1, ESF1, ETF1, FADS3, FAM193B, FAM50A, FARSB, FASTKD1, FBXO22, FBXO34, FKBP10, FLNA, FMN1, FNBP4, FNIP1, FRMD5, FTH1, FTL, GALR1, GAP43, GCLM, GFM1, GGA1, GLS, GNL3, GOLGA3, GPC6, GPR158, GRB10, GSDME, HADHB, HDX, HIF1A, HIVEP3, HM13, HNRNPA1, HOMER1, HP1BP3, HRH1, HS2ST1, HSP90AB1, HSPA4, HSPA4L, HSPA5, HSPA9, HSPD1, IARS1, IFRD1, IGF2BP2, IL1R1, INTS12, JAG1, KHDRBS3, KIAA0232, KIF26B, KNOP1, KPNA4, KTN1, L3HYPDH, LAMB1, LAMC1, LARP4, LARS1, LGALS3, LIMA1, LINS1, LMO4, LRRC69, MALT1, MAN1C1, MAP3K4, MCC, MDM2, METAP2, METTL8, MREG, MRPS5, MRPS6, MTHFD1L, NAA15, NAP1L1, NAPG, NARS1, NDUFAF2, NDUFV2, NDUFV3, NEK10, NES, NIBAN1, NLN, NOM1, NONO, NOP56, NPM1, NR1D2, NRCAM, NRP1, NRP2, NSFL1C, NSMAF, NUB1, NUCLEOLIN, NUDT4, NUFIP2, ORC5, OSMR, OSTM1, OXR1, PABPC1, PAPPA, PAQR3, PARG, PAXBP1, PCID2, PCNP, PDE5A, PDZRN3, PER3, PFDN1, PGM2L1, PKM, PLEKHM2, PNN, POLR2B, POU3F2, PPP1R10, PPP4R2, PPP4R3A, PRAG1, PRELID2, PRP4K, PRPF39, PRPSAP1, PRR14L, PRRX1, PRSS23, PSAP, PSD3, PSMC6, PTCHD4, PTRH2, PUM3, PUS7, QTRT2, RAB10, RACK1, RALA, RARS1, RASAL2, RBM12B, RBMS1, RCAN1, RGMB, RGS17, RHOA, RND3, RNF19A, RO60, RPL10, RPL37A, RPL6, RPS27L, RRBP1, RRM2B, RUNX1, RUNX2, SDAD1, SDHA, SEC61A1, SELENOI, SELENOO, SERBP1, SERINC5, SERTAD2, SF3A3, SF3B2, SFXN1, SH3GLB1, SLC22A23, SLC38A2, SLC38A6, SLC3A2, SLC4A7, SLC5A3, SLC7A1, SLC7A11, SMAD1, SMAD5, SOCS5, SPDYA, SPOCD1, SPRED2, SPSB1, SQSTM1, SRD5A1, SRFBP1, SRP19, SRSF1, SRSF10, SSH1, STK4, STX16, SULF2, SUPT16H, TAF1D, TASOR2, TCF25, TDG, TIGAR, TMEM65, TNC, TNFRSF10B, TRAK2, TRIB2, TRIM13, TRIM16, TTC1, TTL, TXLNA, TXNRD1, UBE2E2, UBE2G2, UBN1, UCHL5, UPP1, URGCP, UTP23, VCL, VOPP1, WARS1, WDFY1, WDR12, WDR26, WDR36, WDR43, WDR75, WWTR1, XIAP, XPO5, XPOT, YBX1, YWHAG, YY1, ZC3HAV1, ZFYVE16, ZMAT3, ZNF121, ZNF146, ZNF251, ZNF385D, ZNF512, ZNF529, ZNF706, ZNF800, ZNF862, ZNG1B
Column: media-1.xlsx-Sheet1-Unnamed_65

Genes (406): ABHD2, ABLIM1, ACACB, ACSS1, ACSS3, ADAM22, ADAMTS6, ADCY2, ADD3, ADGRB3, ADGRV1, ADHFE1, ADIPOR2, AFDN, AGAP1, AGBL4, AGMO, AHCTF1, AHCYL1, AHCYL2, AKAP13, AKAP7, AKT3, ALDH1L1, AMZ1, ANK2, ANKFN1, ANKRD28, ANKRD44, ANKS1B, ANTXR1, APBA2, APC, APPL2, ARAP2, ARHGAP26, ARHGAP31, ARHGEF26, ARHGEF6, ARL15, ARMC2, ARNT2, ASAP2, ATG4C, ATP13A4, ATP9A, ATP9B, BACH2, BARD1, BAZ2B, BBS2, BBS9, BCAS3, BCKDHB, BCR, BEST3, BMP7, BMPR1B, BRINP3, C1orf21, CACHD1, CACNB4, CADM2, CADPS2, CAMK1D, CCDC171, CCDC7, CCDC88A, CD99, CDC14A, CDH10, CDH20, CDHR3, CECR2, CEP112, CFAP54, CFAP69, CHD6, CHIC1, CHST9, CKB, CLASP2, CNTN1, CNTNAP2, CNTRL, COBL, COL16A1, COL28A1, COLGALT2, CP, CPE, CPVL, CRACD, CRB1, CRPPA, CSGALNACT1, CSMD1, CSRNP3, CTDSPL, CTNNA2, CTNNA3, CTNND2, DENND2A, DGKB, DGKG, DISC1, DLC1, DLG2, DNAH7, DNAH9, DNER, DOCK4, DOCK7, DPH6, DPY19L1, DPY19L3, DPYSL2, DRC8, DSCAM, DYNC2H1, DZIP3, EFCAB6, EFCAB7, EGFR, EPB41L5, EPC2, EPHA4, EPM2A, EPS15, ERBB4, ESRRG, EYA2, FAM13A, FAM169A, FARP1, FAT3, FBXL13, FBXL17, FBXL7, FGD4, FGF1, FGGY, FIGN, FKBP5, FNBP1, FOXN3, FOXO1, FOXO3, FRMD4A, FRY, GALNT15, GAREM1, GDAP1, GFAP, GLCCI1, GLI3, GNA12, GPC5, GPHN, GPM6A, GPR75-ASB3, GPSM2, GRAMD1B, GRAMD2B, GRIA1, GRIA2, GRIA4, GRIK1, GRIK3, GRIK4, GRK3, HDAC4, HEPACAM, HIF3A, HILPDA, HIP1, HIPK2, HTRA1, ICA1L, IFT88, IGSF11, IMMP2L, INPP4B, INSR, ITGB8, ITPRID2, JAKMIP2, KAT2B, KCNIP1, KCNMB4, KCTD3, KDM3A, KDM3B, KDM4B, KIAA1217, KIAA1958, KLF12, KLHL4, KMT2C, LAMA2, LDLRAD3, LDLRAD4, LGR4, LMO3, LRGUK, LRP1B, LRP4, LRRC28, LRRC49, LRRTM3, LSAMP, MAGI1, MAOB, MAP3K5, MAPK10, MAPK8, MAPRE2, MAPT, MAST4, MATN2, MBNL2, MBP, MED12L, MEF2C, MEGF9, MEOX2, METTL25, MKLN1, MOK, MSI2, MSRA, MT-ATP6, MT-CO1, MT-CO2, MT-CO3, MT-CYB, MT-ND1, MT-ND2, MT-ND3, MT-ND4, MT-ND4L, MT-ND5, MTMR1, MTSS1, MTUS1, MXI1, MYO10, MYO6, MYRIP, NAALADL2, NADK2, NALCN, NBEA, NCKAP5, NCOA1, NEBL, NEDD9, NELL2, NEO1, NFIA, NKAIN2, NLGN1, NLGN4X, NLK, NOL4, NPAS3, NRXN1, NTNG1, NTRK2, NTRK3, OPHN1, OTUD7A, P3H2, PACRG, PACSIN2, PARD3, PARD3B, PBX1, PCCA, PCDH9, PDE1C, PDE3B, PDLIM5, PDZD2, PEX5L, PGCKA1, PHACTR1, PHLPP1, PHYHIPL, PID1, PIK3CB, PIK3R1, PITPNC1, PLCE1, PLEKHA2, PLP1, PLSCR4, PON2, POU2F1, PPP2R2B, PREX1, PREX2, PRKCA, PRKN, PRTG, PRUNE2, PSME4, PTPN4, PTPRD, PTPRJ, PTTG1IP, QTMAN, RAB30, RAB3IP, RAPGEF4, RASSF4, RBFOX2, REPS1, RFTN2, RFX4, RGS12, RGS7, RHOBTB3, RIMKLB, RNF144A, RNF150, ROBO2, RORA, RPGR, RPS6KA2, RTN1, RTTN, RYR3, S100B, SAP30BP, SASH1, SCD5, SCLT1, SEC14L1, SEMA6D, SERPINI2, SESTD1, SEZ6L, SFMBT2, SGCZ, SGIP1, SGK3, SLC10A7, SLC1A2, SLC24A3, SLC4A4, SLC8A1, SLC9A9, SORBS1, SORT1, SOX6, SP4, SPARCL1, SPATA6, ST18, ST3GAL5, ST6GAL1, ST6GALNAC3, ST8SIA1, STK3, STK33, SYTL4, TAFA5, TCF4, TENM1, TENT5A, TFCP2L1, TFDP2, TGFBR3, THSD7A, TIMP3, TJP1, TLE1, TMEM232, TMTC2, TNR, TNRC6C, TNS1, TOP2B, TRPM3, UNC80, USP54, VEGFA, WASF3, WDR49, WWOX, XKR4, XKR6, YAF2, ZBTB16, ZC3H12C, ZDHHC14, ZFHX4, ZHX3, ZMAT1, ZNF345, ZNF518A, ZNF521, ZNF704, ZSCAN5A, ZSWIM6
Column: media-1.xlsx-Sheet1-Unnamed_69

Genes (74): ACTN1, ADCY8, ADGRB3, AFF3, ANKRD10, ANKRD12, ANTXR2, ARHGAP24, ASCC3, BAZ1A, BNC2, CACNA2D1, CD44, CHCHD3, CIT, DCDC1, DKK2, DLG1, DPY19L1, EIF4G3, FAM135B, FBXL7, GALNT13, GLCE, GPHN, GRIA2, GRIP1, HIVEP2, KAZN, KCNB2, KCNIP4, KHDRBS3, LDLRAD3, MAN2A1, MDGA1, MGAT4C, MMP16, MPDZ, MYCBP2, NCAM2, NCKAP1, NDST4, NFAT5, NFIA, PAM, PBX3, PCDH9, PDCD4, PDE4D, PLXNA4, PRLR, PTPRD, PXDNL, RB1, RBM26, ROBO2, SCLT1, SGCD, SLC1A2, SLC24A2, SLC4A4, SLC4A7, SPOCK1, STARD13, STIM2, STK3, THSD7B, TMTC2, TNIK, TPST1, TSC22D1, UBASH3B, UBE2E2, ZSWIM6
Column: media-1.xlsx-Sheet1-Unnamed_73

Genes (94): ABTB3, ACTB, ADAMTSL1, ADARB2, AGBL4, ALK, ARHGAP12, BACH2, BCHE, BTG1, BTG2, CACNA1A, CCNL1, CDH12, CEP85L, CLASP2, CLSTN2, CRB1, CTTNBP2, DPYD, DSCAM, DTNA, DYNC1I1, EEF1A1, EYA1, FOS, FUT9, GABRB3, GPC6, GREB1L, GRID1, GRIK2, GRIN2A, GSE1, H3-3A, H3-3B, HDAC9, HIBADH, HIVEP3, HS3ST5, HSP90AA1, HSP90AB1, ITGBL1, JUND, KCNMA1, L3MBTL4, LAMC1, MAML2, MBNL2, MEIS1, MT-CO3, NDFIP1, NFASC, NMNAT2, NRG1, NTM, OLFM3, PAX5, PCDH7, PDE3A, PDLIM3, PLCL1, PLEKHA6, PPFIA2, PPP2R2C, PREX1, PTMA, PTPRO, RALYL, RARB, RBFOX1, RFTN2, RIMS1, RIPOR2, RPS8, SAMD4A, SLCO2B1, SNAP25, SOBP, SOX11, SOX4, SRGAP3, TCERG1L, TENM3, THSD7A, TMEM179, TRA2B, TSHZ2, TUBA1A, XKR4, XKR6, ZDHHC21, ZEB2, ZNF704
Column: media-1.xlsx-Sheet1-Unnamed_76

Paper: PMC11702615 (part 2 of 2)
